Paper: PMC11665837
Source: Rummagene, which extracts columns of genes from supplementary tables. Genes are given as human symbols even where the study used another organism, and not in the table's order.

Column: SYB2-18-271.nxml-TABLE_3-Protein_names
Genes (66): HSP90B1, MET, GAPDH, BACE2, MAPK11, SCD, LGALS8, EGFR, PIK3CB, PLK4, FLT1, GABRB3, GABRA5, GRIN1, EPHA5, GLO1, NQO2, HTR2A, SRD5A1, PLA2G4A, PPARG, GABBR2, ERAP2, GABRA1, DYRK4, MAP2K1, ADK, MAP3K7, CAMK2B, STS, MAPK1, SNCA, PPARA, KDM1A, HSP90AB1, FGFR1, HTR2C, HDAC7, PRMT8, PDE5A, TUBB3, CDK6, APEX1, CSNK1A1, CCNA1, PKM, PARP2, HDAC9, SLC2A1, TOP1, RORA, MIF, JAK1, GRIN2A, DNM1, PPIA, PTPN2, ACP1, EPAS1, HMGCR, FABP3, GABRG2, CDK5, MAPK9, PREP, CHRM1

Column: SYB2-18-271.nxml-TABLE_4-Target
Genes (6): EGFR, GRIN2A, MAPK1, GAPDH, CHRM1, GRIN1
